Paper: PMC4076023
Gene lists read by software from the paper's tables and supplementary files (Rummagene). Names were converted to human gene symbols, whatever the organism studied; row order is not kept.

Column: cb500248r.nxml--isoform
Caption: Competitive inhibition of HP-1 and -**2**  HP-1 Binds to Three HDAC IsoformsHDAC1HDAC2HDAC3HDAC6HDAC8
Genes (5): HDAC1 HDAC2 HDAC3 HDAC6 HDAC8
